Paper: PMC9165618
Gene lists read by software from the paper's tables and supplementary files (Rummagene). Names were converted to human gene symbols, whatever the organism studied; row order is not kept.

Column: BMRI2022-2449449.nxml--GSE1460_CD4_THYMOCYTE_VS_THYMIC_STROMAL_CELL_DN
Caption: **Table 3**  The list of genes of “GS460_CD4_THYM E1OCYTE_VS_THYMIC_STROMAL_CELL_DN” and “MODULE_253”DNM1KIF5CSTMN1KIF11MAPRE1ARSBKIF3BMAP2KIF14KIF2CTUBB3TUBB4BTUBA4ASNTB2MAP1BKIF23CENPEDYNLL1KIF5ADCTN2DYNC1LI2
Genes (198): ACTN1 ADAM19 ADAMTS3 ADGRL2 ADORA2B AKR1B10 ANTKMT ANXA3 ARHGAP29 ARHGEF40 ARMCX1 ASL ATF3 ATXN1 BAALC BACE1 BCL2L2 BEX1 BEX3 BHLHE40 BMERB1 BNC2 BPNT2 C11orf24 C6orf120 CALR CD59 CDC42BPA CDH2 CHCHD3 COL1A1 COL6A2 COPB2 COPS6 COPS7A COPZ2 COX17 CPQ CREB3L1 CREG1 CRTAP CRYBG3 CTSK DACT1 DENND5A DERL1 DHRS7 DKK1 DLG5 DNAJC6 DNM1L DOK5 DPY19L1 DUSP14 EIF2S2 EIF4G1 ELOVL1 EMC3 EMILIN1 EOGT EXT1 EYA1 FARP1 FGF2 FKBP9 FNBP1L FST GAS1 GCLM GLIPR1 GLT8D2 GSTT2 GULP1 GYG2 HAS2 HOMER3 IGFBP5 INA IPO7 IQCK ITSN1 KALRN KATNBL1 KCNK1 KIAA1549L KLF4 LARGE1 LCMT1 LDOC1 LIMS1 LRIG1 LRRC15 LTBP1 MAP2K2 MCFD2 ME1 MEST MFAP5 MLLT11 MMP1 MT1E MTMR2 MYG1 NAA10 NAV2 NID1 NME7 NT5DC2 NTAQ1 NUDC NUDT15 OLFML2A OLFML3 PCDH7 PDGFRL PDHX PDLIM2 PDLIM5 PF4V1 PHLDA1 PHLDA3 PLXNA1 PNPLA4 POLR2L POMP PON2 PPP2R3A PRRG1 PSMA3 PTGS1 PTOV1 RABIF RAD23B RBCK1 RBP1 RECK RNF2 RPL39L RPS6KA2 RRAS RRBP1 RTL8C RXRA SAMD4A SAP30 SCG5 SEC13 SEPTIN2 SFRP1 SIL1 SLC16A1 SLC24A1 SLC25A3 SLC25A4 SLC31A2 SLC39A7 SLC6A1 SLC6A8 SLC9D1 SLIT2 SMUG1 SPA17 SRD5A1 SRPX2 SS18 SSH1 STAM2 STK3 STRAP SYNDIG1 TARS1 TBK1 TENM4 TFE3 TFG TFPI TFPI2 TGFBR3 TLE1 TMA16 TMEFF1 TMEM100 TNFAIP1 TNFRSF10B TNFRSF12A TPST1 TRIM2 TSR3 TUBB2A TWIST1 UAP1 UCK2 UST UTP25 YARS2 ZBED8 ZC2HC1A ZCCHC24

Column: BMRI2022-2449449.nxml--MODULE_253
Genes (21): ARSB CENPE DCTN2 DNM1 DYNC1LI2 DYNLL1 KIF11 KIF14 KIF23 KIF2C KIF3B KIF5A KIF5C MAP1B MAP2 MAPRE1 SNTB2 STMN1 TUBA4A TUBB3 TUBB4B
